Paper: PMC6274213
Source: Rummagene, which extracts columns of genes from supplementary tables. Genes are given as human symbols even where the study used another organism, and not in the table's order.

Column: molecules-21-01303.nxml--Target_Gene
Caption: compound-target interactions were found and their fitting scores of docking were greater than 3.5 (**Table 1**)  The fitting score of docking of carainterol A with potential targetsGSTA1RXRASULT2A1RARGSRCPTN1NR1I3SHBGGSTP1MAPK14NR3C1KITTTPAPLA2G2APPARGVDR
Genes (15): GSTA1 GSTP1 KIT MAPK14 NR1I3 NR3C1 PLA2G2A PPARG RARG RXRA SHBG SRC SULT2A1 TTPA VDR
